Paper: PMC5356227
Gene lists read by software from the paper's tables and supplementary files (Rummagene). Names were converted to human gene symbols, whatever the organism studied; row order is not kept.

Column: JCSM-8-122.nxml--Gene
Caption: Table **5**  Results from correlation and t‐test analysis between patient characteristics and rectus abdominus muscle gene transcripts for selected genesaACVR2BFOXO1FOXO3GCKRLEPRTLR4
Genes (11): ACVR2B APOE CPN1 FOXO1 FOXO3 GCKR GHRL IGF1 LEPR SELP TLR4

Column: JCSM-8-122.nxml--Gene_symbol
Caption: Table **5**  Results from correlation and t‐test analysis between patient characteristics and rectus abdominus muscle gene transcripts for selected genesaACVR2BFOXO1FOXO3GCKRLEPRTLR4
Genes (6): ACVR2B FOXO1 FOXO3 GCKR LEPR TLR4

Column: JCSM-8-122-s001.docx-0-Supplementary_Table_1_List_of_polymorphisms_considered_for_association_analysis_6
Caption: rs2536; and rs16139, leaving 113 SNPs from a total of 62 genes (Supporting Information **Table S1**)  Supporting info item  Click here for additional data file
Genes (60): ACE ACSL5 ACVR2B ADIPOR2 AGER AKT2 APEH AZGP1 CAMK2B CHUK CNR1 CNTFR CPN1 CRHR1 CRP DIO1 FCGR1A FOXO1 FOXO3 GHRL HNF1A ICAM1 IFT172 IGF1 IL10 IL18 IL1B IL6R INHBC IRS1 LEPR LIPE LITAF LPIN2 LPL LTBP1 MC3R MC4R MSTN MT2A NPY NR3C1 PIK3CB PPARG RUNX1 SELP SGK1 STAT3 TLR2 TLR4 TNF TNFRSF1A TNFRSF1B TOMM40 TRAF6 TRHR TSC2 VCAM1 VDR WDR20

Column: JCSM-8-122-s001.docx-1-Regulation_of_MAPK_activity
Caption: rs2536; and rs16139, leaving 113 SNPs from a total of 62 genes (Supporting Information **Table S1**)  Supporting info item  Click here for additional data file
Genes (47): ACE ACSL5 ADIPOR2 AGER AKT2 APEH AZGP1 CAMK2B CHUK CNR1 CPN1 CRHR1 FOXO1 FOXO3 FTO GHRL HNF1A ICAM1 IGF1 IGF1R IL10 IL18 IL1B IL6R INHBC IRS1 LEPR LPIN2 LRRFIP1 LTBP1 MC3R MC4R MT2A NPY NR3C1 PIK3CB PPARG SELP STAT3 TLR2 TNF TNFRSF1A TNFRSF1B TOMM40 TRHR TSC2 VDR

Column: JCSM-8-122-s001.docx-1-Regulation_of_MAPK_activity_1
Caption: rs2536; and rs16139, leaving 113 SNPs from a total of 62 genes (Supporting Information **Table S1**)  Supporting info item  Click here for additional data file
Genes (45): ACE ADIPOR2 AGER AZGP1 CAMK2B CNR1 CNTFR CPN1 CRP DIO1 FOXO1 FOXO3 FTO GHRL HNF1A HYLS1 ICAM1 IGF1 IL10 IL1B IL6R IRS1 LEPR LIPE LPL MC3R MC4R MSTN MT2A NPY PIK3CB PPARG RUNX1 SELP STAT3 TLR2 TLR4 TNF TNFRSF1A TNFRSF1B TOMM40 TRAF6 TSC2 VCAM1 VDR

Column: JCSM-8-122-s001.docx-1-Regulation_of_MAPK_activity_2
Caption: rs2536; and rs16139, leaving 113 SNPs from a total of 62 genes (Supporting Information **Table S1**)  Supporting info item  Click here for additional data file
Genes (45): ACSL5 AGER AKT2 AZGP1 CHUK CNR1 CNTFR CPN1 CRHR1 CRP FOXO1 FOXO3 GHRL HNF1A ICAM1 IFT172 IGF1R IL10 IL18 IL1B IL6R IRS1 LEPR LIPE LPIN2 LRRFIP1 MC4R MT2A NPY NR3C1 PIK3CB PPARG RUNX1 SGK1 STAT3 TLR1 TLR4 TNF TNFRSF1A TNFRSF1B TOMM40 TRAF6 TRHR VCAM1 VDR
